Gene lists read by software from the paper's tables and supplementary files (Rummagene). Names were converted to human gene symbols, whatever the organism studied; row order is not kept.

Genes (6): EGFR, KDR, MYC, PARP1, PDGFRB, RET
Column: molecules-29-03653.nxml-Table_1-Gene_1

Genes (12): CLIC3, CX3CL1, GLI1, GPRC5B, HSPA1A, KRT16, MAPK11, NTN4, PRDM16, RTN4R, S100P, SLC19A1
Column: molecules-29-03653.nxml-Table_6-Gene

Paper: PMC11314571
